Gene lists read by software from the paper's tables and supplementary files (Rummagene). Names were converted to human gene symbols, whatever the organism studied; row order is not kept.

Genes (38): CNGB3 ADORA1 ADCY2 PALM2AKAP2 BDNF CAMK4 ADCY9 ACOX3 ADCY4 ACOX1 CNGA2 ADCY10 CNGA4 BRAF CREB1 CREB3 CACNA1C CHRM1 CHRM2 ADORA2A ADCY6 ADCY3 ARAP3 ADCY7 CNGA3 AMH AFDN ADCYAP1R1 ABCC4 CAMK2B ADCY5 ADCY8 CNGB1 NPR1 CNGA1 BAD AKT1 JUN
Column: elife-13446.nxml--cAMP_int
Caption: human osteosarcoma. The overlap between the two databases was considered. Please refer to the **Table 1**  Genes within the cAMP interactome that overlap with SNV mutations within human OS.DOI: http://dx.doi.org/10.7554/eLife.13446.020ADCY1ADRA1AADRA2BAKAP1AKAP3AKAP5AKAP6ANXA1ATP1A1ATP2B1CACNA1DCACNA1FCACNA1SCFTRDRD2F2RGIPRGNAI3GRIA2GRIN2AGRIN2BGRIN3AHCN4PDE10APDE2APDE4BPDE4DPDE6BPIK3C2BPIK3CGPIK3R4PIK3R6PPP2R2BPPP2R3APRKCAPRKCBPTGER3RYR2SSTR5

Genes (36): GHRL EDNRA HCAR1 JUN HHIP GRIA1 GLI3 HTR6 BRD2 KYAT3 GRIN2D GPR119 DRD1 HTR4 MAPK8 GNAS CREBBP HCN2 FFAR2 DRD5 FOS FXYD2 GRIN3B EP300 GLP1R GRIA4 CREB5 GRIN1 GRIN2C FSHR GRIA3 GHSR LIPE GLI1 FXYD1 RAPGEF4
Column: elife-13446.nxml--cAMP_int_1

Genes (32): RELA ADCYAP1R1 PAK1 PPP1R1B PTCH1 NPY1R MAP2K1 RAPGEF3 OXTR PLN RAC2 NFATC1 PPARA ORAI1 RAPGEF4 MAPK1 MC2R PTGER2 MYL9 RAC3 NPY MAP2K2 RAF1 RAP1A RHOA PPP1R12A NFKBIA NFKB1 RAC1 PLD1 VIPR2 RAP1B
Column: elife-13446.nxml--cAMP_int_2

Genes (13): TIAM1 ROCK1 SLC9A1 SSTR2 VAV1 SSTR1 RRAS TNNI3 SOX9 TSHR ROCK2 SUCNR1 RRAS2
Column: elife-13446.nxml--cAMP_int_3

Genes (39): PRKCA ADCY1 PIK3C2B PTGER3 PDE4D PPP2R3A AKAP6 PIK3R4 CACNA1D GRIN2A DRD2 RYR2 SSTR5 GRIA2 CACNA1F GRIN3A AKAP5 PDE6B GNAI3 PDE4B ATP2B1 CFTR GRIN2B PIK3CG PRKCB HCN4 PIK3R6 PDE10A ATP1A1 PDE2A ADRA2B GIPR F2R AKAP3 ANXA1 ADRA1A AKAP1 PPP2R2B CACNA1S
Column: elife-13446.nxml--Overlap_SNVs

Paper: PMC4854515
